Paper: PMC9511350
Source: Rummagene, which extracts columns of genes from supplementary tables. Genes are given as human symbols even where the study used another organism, and not in the table's order.

Column: Table1.DOCX-0-Genes
Caption: Click here for additional data file
Genes (11): ACTN3 LDHA LDHD LYRM7 MYC PER2 PFKFB2 PNKD PTEN SLC16A3 SLC5A12
